Paper: PMC12386604
Gene lists read by software from the paper's tables and supplementary files (Rummagene). Names were converted to human gene symbols, whatever the organism studied; row order is not kept.

Column: ijms-26-07907.nxml-Table_1-PRMT; ijms-26-07907.nxml-Table_2-PRMT; ijms-26-07907.nxml-Table_3-PRMT
Genes (8): PRMT5, PRMT8, PRMT6, PRMT3, PRMT1, PRMT9, PRMT7, PRMT2
